Paper: PMC7505171
Source: Rummagene, which extracts columns of genes from supplementary tables. Genes are given as human symbols even where the study used another organism, and not in the table's order.

Column: sbaa052_suppl_supplementary_material.docx-7-Gene_symbol
Caption: in the patients with major depression and bipolar disorder, in comparison to the controls (**supplementary figure S1**)  Click here for additional data file
Genes (15): B2M ENPP2 GAPDH PLPP1 PLPP2 PLPP3 S1PR1 S1PR2 S1PR3 S1PR5 SGPL1 SGPP1 SGPP2 SPHK1 SPHK2
